Paper: PMC13579934
Gene lists read by software from the paper's tables and supplementary files (Rummagene). Names were converted to human gene symbols, whatever the organism studied; row order is not kept.

Column: mmc1.docx-1-Genes; mmc1.docx-2-Abbreviations
Genes (17): CARTPT CD36 DGAT1 FAS LIPE NPY PID1 PNPLA2 POMC SLC1A1 SLC27A1 SLC2A2 SLC5A1 SLC6A19 TAS1R1 TAS1R2 TAS1R3
